Paper: PMC8636252
Gene lists read by software from the paper's tables and supplementary files (Rummagene). Names were converted to human gene symbols, whatever the organism studied; row order is not kept.

Column: 41417_2020_278_MOESM1_ESM.docx-0-Subsequently_table_1_Total_genes_of_the_yellow_module
Caption: using Pearson’s correlation, and the corresponding heatmap showed phenotypic information about each sample (Fig. **1**)  supplementary tables
Genes (31): AIFM1, ANGEL2, ARHGAP12, B3GALNT1, CARMIL3, CCNG1, CCNG2, CD1A, CTNNAL1, FPGT, GGPS1, GORAB, MINPP1, MOB1B, NAF1, PREPL, PXYLP1, SLC33A1, SUCLA2, SUCLG2, TAF1A, TBPL1, TCEAL8, TNFRSF10B, TNFSF9, VAMP4, VNN1, ZFAND2A, ZNF468, ZNF561, ZNF700

Column: 41417_2020_278_MOESM1_ESM.docx-0-Subsequently_table_1_Total_genes_of_the_yellow_module_1
Caption: using Pearson’s correlation, and the corresponding heatmap showed phenotypic information about each sample (Fig. **1**)  supplementary tables
Genes (30): ABCB10, ACSL3, ALCAM, ARL13B, CAMSAP2, CASP8AP2, CDA, CLASP1, CRYZL1, DNAH14, FRMD4B, HS3ST2, LIMCH1, LIPH, MICU2, PDHX, PHF8, PPIP5K2, PRIMPOL, R3HDM2, RRAS2, TIGD1, TOGARAM1, TUT4, WDR47, YEATS4, ZBED4, ZNF518A, ZNF627, ZUP1

Column: 41417_2020_278_MOESM1_ESM.docx-0-Subsequently_table_1_Total_genes_of_the_yellow_module_2
Caption: using Pearson’s correlation, and the corresponding heatmap showed phenotypic information about each sample (Fig. **1**)  supplementary tables
Genes (31): ADAM10, ANAPC10, C1D, CAT, CDK8, CETN3, CLPX, DRC8, EFCAB7, FAR1, GON7, HHLA1, HSDL2, IL24, KIF1C, LLPH, MAP4K3, MTX2, PAICS, PCGF5, PIBF1, PPIL4, PPM1D, PRMT3, REPS1, RIDA, SLC19A2, TMEM128, ZNF274, ZNF559, ZNF644

Column: 41417_2020_278_MOESM1_ESM.docx-0-Subsequently_table_1_Total_genes_of_the_yellow_module_3
Caption: using Pearson’s correlation, and the corresponding heatmap showed phenotypic information about each sample (Fig. **1**)  supplementary tables
Genes (27): ANXA10, BORCS7, CAPZA2, CEP43, CFAP36, CHML, DNAAF1, HIBADH, HINT3, JSRP1, LEO1, LRIG3, LYPLAL1, MITD1, MRS2, NUDCD2, NUDT3, NUP35, PHKG1, RAPH1, SETD9, TADA1, TRAPPC6B, TTC8, VPS37A, VPS45, ZFP3

Column: 41417_2020_278_MOESM1_ESM.docx-0-Subsequently_table_1_Total_genes_of_the_yellow_module_4
Caption: using Pearson’s correlation, and the corresponding heatmap showed phenotypic information about each sample (Fig. **1**)  supplementary tables
Genes (28): AGL, AP2B1, BNIP3, C1QBP, CRY1, CRYZ, DDX3X, DLAT, DMXL1, DNASE1L3, DNMT3B, EEF1A1, EID2, FAM76B, FUNDC1, KICS2, PAQR3, PSORS1C2, SLC38A6, SOAT1, SPAST, SSB, TAF1L, TEKT4, TIA1, TPSAB1, TSC2, WDSUB1

Column: 41417_2020_278_MOESM1_ESM.docx-0-Subsequently_table_1_Total_genes_of_the_yellow_module_5
Caption: using Pearson’s correlation, and the corresponding heatmap showed phenotypic information about each sample (Fig. **1**)  supplementary tables
Genes (29): ACAD8, ASF1A, CDC73, CHRDL2, DCPH1, FASTKD3, FBXO3, HSPBAP1, IFIT5, IL17B, KREMEN2, LYSET, NIPSNAP2, NIPSNAP3A, OBI1, PSCA, RANBP6, RPS6KC1, SHPRH, SLC30A1, STAU2, TTC33, UTP25, VCPKMT, VEZF1, YTHDF3, ZNF140, ZNF195, ZNF217

Column: 41417_2020_278_MOESM1_ESM.docx-0-Subsequently_table_1_Total_genes_of_the_yellow_module_6
Caption: using Pearson’s correlation, and the corresponding heatmap showed phenotypic information about each sample (Fig. **1**)  supplementary tables
Genes (32): ACADM, AMY2B, C20orf204, C2CD4B, CD163L1, CHAMP1, ENPP7, GLUD1, GMFB, GNL1, GOLIM4, GZMM, H1-0, HOXB2, HOXB3, HOXC10, HSF2, HSPA9, HSPE1, ID2, KCNS1, MRPS28, NDUFAF4, NFU1, PDCD4, PRMT1, S100A7A, STK39, TEX9, TRIB2, ZBTB41, ZNF260

Column: 41417_2020_278_MOESM1_ESM.docx-0-Subsequently_table_1_Total_genes_of_the_yellow_module_7
Caption: using Pearson’s correlation, and the corresponding heatmap showed phenotypic information about each sample (Fig. **1**)  supplementary tables
Genes (30): ALDH7A1, ARHGAP5, ASCC1, ATF1, C2CD4B, COMMD10, CRNKL1, DBR1, DUOXA2, ERAP1, FAM8A1, HDGFL3, INSIG2, KCTD3, KDM3B, MAT2A, MMP3, MRPS23, NDUFA5, OTUD6B, P4HA1, PEX13, PHKG1, PLPP6, RBIS, RLIM, SMAD4, SUCO, TMED7, TUBE1

Column: 41417_2020_278_MOESM1_ESM.docx-0-Subsequently_table_1_Total_genes_of_the_yellow_module_8
Caption: using Pearson’s correlation, and the corresponding heatmap showed phenotypic information about each sample (Fig. **1**)  supplementary tables
Genes (32): APPL2, AUH, AZU1, CDKN2AIP, CMTR2, CTPS2, DNAAF2, FEM1C, FGD6, FNBP1L, KDM3A, KIF21A, KRABD4, MFF, MRS2, MSL2, PCMTD2, PELI2, PIGG, PRB1, PRCC, PRMT6, PYY, RAVER2, RCBTB1, RCOR3, RNPC3, TMEM38B, ZCCHC10, ZNF302, ZNF823, ZNF83

Column: 41417_2020_278_MOESM1_ESM.docx-0-Subsequently_table_1_Total_genes_of_the_yellow_module_9
Caption: using Pearson’s correlation, and the corresponding heatmap showed phenotypic information about each sample (Fig. **1**)  supplementary tables
Genes (31): ABCE1, ABRACL, ACTB, ACTR6, ANKRA2, ATL2, BBS2, C17orf75, CACNG8, COP1, HAMP, ISL2, KLHL12, MOAP1, NFKBIZ, POGK, PTBP2, RAPH1, RDX, RECQL, REEP1, RFX7, SCOC, SCT, SGCB, TFB2M, TRAPPC2, USP46, ZBED8, ZFP62, ZNF529

Column: 41417_2020_278_MOESM1_ESM.docx-0-Subsequently_table_1_Total_genes_of_the_yellow_module_10
Caption: using Pearson’s correlation, and the corresponding heatmap showed phenotypic information about each sample (Fig. **1**)  supplementary tables
Genes (28): ARRDC3, BCAR3, BMPR1A, CAPZA2, CEP57, CHUK, DHX29, FBXO30, GCFC2, GET1, HAUS1, IFT80, JADE3, KDM6A, MAP3K7, MARCKSL1, MRFAP1L1, MRPL50, NCEH1, PSCA, SLC6A11, SMIM20, STARD3NL, TCF12, TRMT13, UTP14C, YWHAH, ZNF84

Column: 41417_2020_278_MOESM1_ESM.docx-0-Subsequently_table_1_Total_genes_of_the_yellow_module_11
Caption: using Pearson’s correlation, and the corresponding heatmap showed phenotypic information about each sample (Fig. **1**)  supplementary tables
Genes (21): API5, COG6, GTPBP10, HDIP1, INTS2, MRPL44, NEK4, NR4A3, PLEKHA5, PMS1, PPIL4, PREPL, RNF14, SLC25A32, SNORC, SSB, SUMO1, TMEM135, TTI1, VPS45, YEATS4
